Paper: PMC3591434
Source: Rummagene, which extracts columns of genes from supplementary tables. Genes are given as human symbols even where the study used another organism, and not in the table's order.

Column: pone.0057393.s004.docx-0-Gene_Symbol; pone.0057393.s005.docx-0-Gene_Symbol
Caption: Wnt-7b, and the receptor Fzd-3. (For the list of all gene expression changes see **Table S1**)  Comparative analysis of primary lung adenocarcinoma (AC) samples to their tissue autologous controls.(DOCX)  Click here for additional data file
Genes (45): PPP2R1A, WNT4, LEF1, NLK, CSNK2A2, CXXC4, TCF7L2, WIF1, TCF7L1, TLE2, CTNNBIP1, FRAT1, DKK2, TCF7, GSK3B, CSNK2B, MYC, PYGO2, BTRC, DACT1, CSNK1G2, FRAT2, CTNNB1, LRP6, EP300, RHOU, CSNK1A1, PYGO1, TLE6, PPP2CA, CSNK2A1, CSNK1D, DKK1, LRP5, CSNK1G3, FRZB, TLE4, TLE3, SENP2, CSNK1G1, APC, TLE1, PORCN, GSK3A, FBXW11

Column: pone.0057393.s006.docx-0-Gene_Symbol
Caption: and an inhibitory receptor (Krm2). (For the list of all gene expression changes see **Table S3**)  Comparative analysis of primary lung squamous cell carcinoma to adenocarcinoma samples.(DOCX)  Click here for additional data file
Genes (47): TCF7L1, DKK1, WIF1, CSNK1G3, FRAT2, NLK, FRAT1, CSNK1G1, TLE1, DACT1, FOXN1, GSK3B, GSK3A, CSNK1G2, PORCN, PYGO1, CSNK2A1, TCF7, CXXC4, TLE6, DKK2, PYGO2, RHOU, TLE4, WNT4, LRP6, CSNK2B, CSNK2A2, EP300, TLE2, PPP2CA, PPP2R1A, CSNK1A1, FBXW11, LEF1, CTNNBIP1, TLE3, MYC, PITX2, SENP2, FRZB, LRP5, CTNNB1, APC, CSNK1D, BTRC, TCF7L2
